Gene lists read by software from the paper's tables and supplementary files (Rummagene). Names were converted to human gene symbols, whatever the organism studied; row order is not kept.

Genes (11): RBM25, GNL2, CTNND1, OSBPL6, RPS27A, DDX21, PSAT1, L3MBTL3, NOM1, PPP1R12A, LRPPRC
Column: jci-135-188249-s140.pdf-16-Unnamed_0

Genes (5): LRPPRC, RBM25, RPS27A, SMC3, PLS3
Column: jci-135-188249-s140.pdf-16-Unnamed_5

Genes (23): ZDHHC5, ZDHHC7, ZDHHC14, ZDHHC18, ZDHHC19, ZDHHC22, ZDHHC11, ZDHHC16, ZDHHC12, ZDHHC24, ZDHHC13, ZDHHC23, ZDHHC6, ZDHHC21, ZDHHC20, ZDHHC3, ZDHHC4, ZDHHC17, ZDHHC15, ZDHHC2, ZDHHC9, ZDHHC8, ZDHHC1
Column: jci-135-188249-s142.xlsx-1A-infiltrates; jci-135-188249-s142.xlsx-1A-infiltrates_1

Genes (1492): PNPT1, ENGASE, PTCD1, LUM, WRAP53, GGA3, LETM1, FAF1, SATB2, IPO5, DNAJC16, CHERP, GCN1, AVL9, KLHL11, HMGCR, NFX1, TOX4, GART, HNRNPL, NOP58, SLAIN2, JPH1, SRSF6, LRRC8C, EPS8, DNM1L, CLASRP, CTTNBP2NL, TLK2, MTREX, NOP14, AFG2B, PAPOLG, KRT2, TBC1D5, RDX, PLA2G4A, CPSF3, AASS, PALD1, GBE1, C1orf226, THEMIS2, PABPC4, ARHGAP10, TRMT2A, RSBN1L, LTA4H, PGM1, FNBP1, GGT7, KPNA2, BRD7, CCDC9, IPO9, AP3B1, CDC42BPB, ZFP91, C4A, NCAPH2, PJA1, HSP90B1, TRIM3, CCT3, ARCN1, TBC1D15, AIFM1, MYBBP1A, STAT1, GATAD2A, MAGED1, IGF2BP2, POLA2, SNX18, NCBP1, RARS1, LIN54, DNM3, PWP2, ANKRD13A, GRK3, USP19, PTPN11, RPRD2, SUZ12, NMT1, CD276, TRIM56, MAP4, SEC23B, PVR, MRE11, HACE1, GAPDH, RAD17, HSF1, ERAP1, LRWD1, CTNND1, DDX10, MAP4K3, CORO7, CCT5, OGDH, MTHFD1, FOXK2, SLC7A2, B3GALT6, RPAP2, TGFBRAP1, EEF1D, SUGP1, SNX9, PFAS, RSBN1, ALDH16A1, ATP5F1A, HTATSF1, TAB2, BICD2, H1-4, OSBP, EFTUD2, PITRM1, FXR2, SF1, PIP5K1C, NONO, IARS2, G3BP1, SEC24C, CSTF2T, PSIP1, LAMP1, CCNK, BAP1, TTC14, CDC40, EML4, CUL3, EIF2D, ADAM15, MSN, FBXL19, HSPA2, NUP98, HELLS, TAX1BP1, RBM12, VPS41, NIBAN2, HJURP, PIK3C3, EXT2, EPB41L2, METTL3, LDHA, BRD4, WASF1, SACK1D, CAPN1, GMEB1, GPD2, FLNA, C2CD2L, ZYX, SF3B1, AMOT, CPSF6, BRAP, DNAJC21, GCC1, UTP4, SAFB, LONRF2, AP5Z1, INTS4, TUBB1, NOP9, BBS7, SUMO2, EEF1G, TMEM87A, EHHADH, ASCC2, DIS3, IQGAP1, FOXC1, QSOX2, TJAP1, DGCR8, KPNB1, TAF15, DAG1, GTPBP4, VAV2, VPS11, KIFAP3, PIP5K1A, GRK2, PCIF1, DCP1A, DNMT3B, EEF1A2, MED24, ATIC, CCDC8, HMMR, GEMIN4, TUBB4B, PDPR, ATAD3B, HNRNPM, PANK4, UBQLN4, PCBP2, PTCD3, CEP78, DDX31, PPP2R5D, SASS6, SH3BP1, AFG2A, RPS6KA3, USP13, SMURF2, RACGAP1, SLC16A1, PYGL, MAPT, CMIP, MARS1, COL6A1, PRKCD, GCLC, PUF60, TOP1, SCLT1, ESYT1, FCSK, PTPN12, EFR3A, SIX4, SUMO1, EXOC3, CCT8, PDIA4, TOR1AIP2, DNM2, RAVER1, ATP6V0A2, NPEPPS, RHOT2, LDHB, ELOA, FOXP2, BRAF, PPP2R1A, ARHGAP12, GIT2, IPO7, SLC20A1, GTPBP1, RPUSD2, TP53, ZC3HAV1, NSF, STRIP1, MALT1, MED25, ASH2L, USO1, SLC38A1, FTSJ3, PRKCA, PLCD3, CHML, CCDC93, BRF1, C5, KRT10, CENPI, FUBP3, DDX18, REL, AP5B1, WDR26, VPS51, NUP85, KIF18A, NAF1, CUL5, NFXL1, NNT, DDX21, CDC5L, ATXN1L, MOGS, MCM5, INTS5, FUS, PLOD2, VWA8, HNRNPLL, SUPT16H, LARS1, OPA1, ANKLE2, FBXO46, NECTIN3, SCYL1, DVL3, KIF22, NDUFS1, USP10, EIF3L, UHRF2, TUBA1B, SLC25A6, PUM1, ZFR, MICU1, DDX50, PTBP1, RANBP3, SESTD1, PRKDC, NOM1, VCL, CSE1L, LEMD3, LMNB2, CNNM4, EBP, ATP2A2, XRCC1, TECR, RPAP3, WFS1, PRKCSH, MFN2, TELO2, RNF169, LBR, RTF1, MED15, THOC1, GRIPAP1, AKAP8, CCT2, CSTF2, UNK, POSTN, IARS1, OSBPL3, MFAP1, CALD1, IRS4, KRT1, AP1B1, UBQLN1, MARK3, STT3B, MAD1L1, EIF4B, SEL1L, GCC2, ACSL4, TRMT1L, NADSYN1, TRIM71, AGO2, KIF2C, BBX, USP33, ARHGEF7, KIF3B, PDCD6IP, RBM28, FBXO30, NOTCH2, XPO6, RAD23B, GRAMD1A, NCSTN, EIF2B5, PKN3, CCT7, ANXA6, LENG8, POGK, DDX1, HCFC1, PHACTR4, POLR1G, HSP90AA1, NEK9, GSPT2, CNNM3, CUL4A, TBK1, ZC3H11A, SRPK1, GTF2I, YTHDC1, DDX20, EXOSC9, EXOSC10, UPF1, FOXP4, TOP2A, URI1, ANKZF1, FARP2, DDHD2, KHSRP, ZC3H14, TRAPPC12, ACO2, ZNF281, TOMM70, OTUD7B, PZP, ANKRD52, SPATS2, ALKBH8, CCT4, ZNF280C, PAK1, SREK1, RPN1, MAP4K5, EXOC6, NAP1L1, SAMD4B, ZBTB33, DDX27, OGT, BEND3, DHTKD1, NOC3L, TRIM28, ARHGAP44, LMNA, SLC25A5, NSRP1, TNPO1, KIF23, SLC3A2, RNF214, WDR59, ARHGAP18, TUBB, UTP18, SECISBP2, XAB2, VIM, IPO4, NOL6, IFT81, ANAPC2, BARD1, PLOD1, FAAP100, SRRT, CHPF2, DHX33, THAP12, NAA16, EMC1, TMEM214, CDK11B, SURF4, DDX3X, HNRNPU, EXOC1, ITCH, DLAT, FLYWCH1, SLC25A3, GATAD2B, NAA15, NDC80, OGFR, BAG3, FIG4, CTNNBL1, KAT2A, DPP8, ESRP2, HOOK1, SEC31A, OS9, NOL11, MTIF2, TRAP1, ACTN1, ABCB6, AHSG, THOC5, TNPO3, SLC38A2, NSUN2, BCAM, OSBPL8, ORC1, KCTD3, BRD3, OBI1, MAVS, ELAC2, MICU2, TLE1, SCFD1, RAB11FIP1, TRIM47, GUSB, GEN1, INPP4A, NAA25, BSG, STRN4, USP1, MCM6, MTA2, AP2A2, SPART, HADHA, CLCN7, PFKM, CEP85, NBN, GNE, PI4KB, GOLGA5, HGFAC, ADAM10, UBQLN2, ITFG1, ANKRD28, LIG4, MLLT1, CCNT1, UPF3B, HACD3, SART1, REPS1, CAPRIN1, IRAK1, PTPRF, PPM1G, ACAD11, HSPA1B, RINT1, DPYSL2, ZER1, CTNNB1, TARS2, TLK1, TMEM165, SEC23A, BOP1, ITGB1, RPL6, SCARB2, YBX1, BCLAF1, ATP6V0A1, URGCP, SATB1, PRDX1, MATR3, COG5, MIA2, C3, ATG7, PAK4, STAM, NASP, MAP7D2, KBTBD11, RMI1, HP1BP3, FBXO42, DSC2, ANKFY1, CASK, EIF3A, EPB41L5, RBM15, PIAS1, NOL9, WRNIP1, WDCP, VPS16, ACO1, XRCC6, PRPF6, TOP3B, MTMR10, NOP2, GPAM, HM13, FAM91A1, STRBP, RBM14, RNF10, GNL3L, HSPD1, RALBP1, DTNA, HNRNPUL2, CBS, LARP7, MSL1, NPM1, SLC25A13, ARHGAP17, MARCHF7, PTDSS1, PPWD1, TGOLN2, TPRN, CPNE3, CD47, GPCPD1, MPDU1, AATF, DDX41, PCBP1, CHUK, PLOD3, SRP72, RNASEL, LSS, CAPN2, TTI1, UVSSA, GGNBP2, SF3A1, ITIH2, LRCH1, HNRNPK, SEC63, PLS3, AGAP3, AFP, CRNKL1, SF3B3, TFIP11, LONP1, TRIM25, ZNF358, RRN3, PRKD2, CWF19L2, ERCC4, TCF25, THOP1, KHDC4, MTMR12, L3MBTL2, SP3, SFPQ, EXOC7, SLC35B2, PALLD, TUBGCP3, NVL, ACSL3, CLGN, PARP1, GFM1, KIF5B, H6PD, U2SURP, MTRR, MIB1, UNC45A, KLKB1, HSPA5, NRBP1, USP5, VTN, UVRAG, TUBA1C, GTSE1, CLINT1, SRRM2, CDC27, HDLBP, LZTS1, ADD2, ACLY, RRM1, VARS1, RGPD8, VPS50, MFN1, ELP1, CADM1, ATXN2, MOXD1, ATG9A, YTHDF3, GIT1, SLU7, PDXDC1, NGLY1, ORC2, CD2AP, UBAP2L, ODF2, MAN1B1, PIK3R2, ADD3, SARM1, STAT3, DPP9, SCARB1, RANGAP1, ELF2, ENO1, ACBD3, YBX3, PSMD1, GNL1, TM9SF2, ATP6V1A, EIF4A1, RPS6KA1, SMYD4, MCM4, CNOT10, VPS18, GSPT1, WWP2, HBA1, PALS1, AGGF1, SMPD4, PFKP, TAF1C, APLP2, ALDH1L2, MOV10, MMUT, COPG2, MYO1D, U2AF2, ABCF3, ABCF1, TDRD3, CLTC, CENPT, EXOC4, ABCF2, KHDRBS1, SUN1, WDR48, VPS39, BCAS3, DHX36, INTS8, SLC7A1, AP1G1, LZTR1, PDIA3, MCM2, MARK2, GFPT2, SLAIN1, IPO11, INTS13, COLGALT1, MAP7, MCM10, GFPT1, PLG, NUP93, UTP14A, LTV1, HCFC2, RBM10, KLC2, SHQ1, NCDN, DHX40, COPA, WDR1, AGPS, TTC7B, UBA6, TNIP1, DDX11, KIF3A, HNRNPD, RPS6KA4, SH2B1, NELFA, TRAFD1, TOP3A, ACTR8, EIF2A, MEN1, PPP1R10, FOXRED2, ADARB1, GTF3C2, PRPF38B, ILF3, PARN, EEFSEC, CPEB4, SUPT20H, TRIP10, EPC2, CTPS1, SEC23IP, ORC3, PWWP3A, PRMT7, DBR1, STIP1, TM9SF4, FBLN1, AFG3L2, RPS27, NECTIN2, ZBTB48, SNRNP200, GOLGA1, ANAPC4, GNS, METTL16, NPLOC4, ARK2N, TYW1, PML, NCAPH, COG1, KAT7, THRAP3, UTP3, PREP, EWSR1, FCHO2, ZNF326, MYH10, ANAPC5, SAMHD1, EPB41L3, QARS1, RBM15B, SRPRA, USP11, NCKIPSD, HIC2, EEF2, RAD18, SF3A2, CSDE1, WDR47, PAPOLA, NUFIP2, KRT14, EDC4, MYBL2, FARSB, TATDN2, AGO3, ADAR, SHCBP1, NXF1, DCAF8, ATP2C1, METAP2, DVL1, DHX30, TLE4, MKLN1, TCF12, ELOVL1, NUB1, FAM114A1, UBA52, PHKB, PWP1, DDX17, CKAP2, AUTS2, RAN, TMTC3, PTPN23, TRMT44, UBA1, HGS, EIF4G1, DNAAF5, NUP107, GLE1, TRMT1, ITIH3, RBBP5, NUCLEOLIN, GTF2F1, CORO1C, AMOTL1, COG7, AMPD2, ELF1, FASN, CDKN2AIP, MMS19, DDX54, ZNF768, BRD2, RIOK1, MAP3K7, GGA2, MCM7, DYNC1H1, RBM25, HSP90AB1, FOXK1, CAST, GFM2, DNAJC2, SNW1, TMEM259, FOXP1, TBX3, PRC1, CSTF3, EIF4G2, IGF2BP3, ARL6IP5, MPHOSPH10, GARS1, SLC5A6, USP39, SPDL1, COG2, XPOT, EIF3C, IDE, SLC4A1AP, ZHX2, EPB41, SEC24A, NSD2, APP, NOA1, TNPO2, ARNT, MED16, GPSM1, CDH2, SDHA, CXXC1, LRRC40, SND1, CBL, RUFY3, VPS35L, POR, MTA1, HSPA8, TBL3, TTC13, INTS7, NHLRC2, ZNF512B, ASPSCR1, CTNNAL1, AACS, ENAH, EML1, NEDD1, GCFC2, RAF1, MTMR1, GNL2, CLPX, TAF5, INTS6, ZDHHC5, NCR3LG1, ZMIZ2, NOLC1, CPT1A, TPBG, TTK, OSBPL9, DDX23, PRPF3, CUL2, EXOC8, F2, LRRC8E, PATL1, SORT1, WAC, GGCX, P3H3, STRN, ERCC3, RPL3, PPP4R3A, ACTB, CTPS2, SPIRE1, PAF1, PSMD2, SERPINC1, METTL13, SLC1A5, IFNGR1, KBTBD6, IPO13, MARCKS, NLRX1, ESYT2, EIF3D, AP2B1, PDE12, TFRC, PPP1R12C, LIMA1, GTF3C3, TEX10, MAGED4, EIF3B, H1-2, IFT54, PDLIM5, TSC22D2, DDX42, SEPTIN9, HNRNPH1, SLC27A4, NLN, ABCD3, NOP56, KRT9, RIPK1, RPS6KA5, IRF2BPL, UTP25, KATNB1, GAA, APPL1, RPA1, PREPL, LSG1, MBD1, SNRNP70, HERC4, INPP5B, DGKA, SEC24D, ATXN2L, MED17, LMNB1, CTTN, IRF2BP1, SLMAP, MARK1, LAMP2, VPS35, KBTBD7, TBC1D17, ZNF483, ALDOA, UHRF1, SHTN1, CERT1, FBXO7, COPB1, CALCOCO1, ZW10, LRCH3, AARS1, WDR75, CCT6A, MTDH, XRN2, PKM, CUL1, PSPC1, MID1, FERMT2, PIK3R1, TTN, FHIP2A, RBM39, CKAP4, ZNF770, MYO1C, LIG3, YTHDF2, NAGLU, WEE1, SMARCC1, HBS1L, UIMC1, NEK4, HOOK2, HSPH1, OCRL, FUBP1, PEX5, COG4, NAA35, MYO19, TAF6, LARP4, SUPV3L1, KIF18B, OSBPL10, C7, BRD9, VNN1, NKRF, DHX15, IK, OSBPL11, NUP88, HYOU1, SPAG1, DNM1, VPS4A, LEO1, PTK2, RTN4, POLR1B, ERCC2, KARS1, AARS2, NEDD8, F5, COIL, WDR24, KLC1, SPTY2D1, OGFOD1, HK1, IMMT, TARS1, PYGB, PUM3, AGO1, SH3PXD2B, SLC1A4, ABR, EIF2AK1, KIF20A, TOP2B, LAS1L, CTIF, DARS2, PGM2, EIF2AK2, KIF3C, PRMT9, PIBF1, CHD1L, CNOT3, GLB1, HLCS, MTHFD1L, TTC27, ALDH18A1, ATP1A1, KDM2A, RABEP1, FKBP4, WBP11, HK2, GON4L, PRKCI, ACIN1, FMR1, DDX39A, LRCH2, ELP2, ZNF143, COMP, PPP1R21, RUFY1, AKAP8L, HECTD3, ZNF579, PSMD3, ACTN4, SRSF4, HSPA4, PLS1, CLPTM1, PLAA, TOP1MT, KIFBP, NSD3, HSD17B4, PHF21A, ECT2, ACAP2, ARHGEF26, HOOK3, TUFM, PRCC, RHOT1, EEF1A1, UBAP2, RIOK2, CANX, CDS2, FASTKD1, EPB41L1, DIS3L2, SNX1, TCP1, P3H1, TMPO, RECQL, KRT5, DUS3L, ADD1, VPS52, RPL5, CHAF1B, WDR70, SLC6A15, MAGED2, FXR1, NUFIP1, XPNPEP1, UBE3C, WASHC5, CCDC86, IRF2BP2, G3BP2, DACH1, EZR, VAC14, BRAT1, KIFC1, MEX3C, QRICH1, DSC3, AP2A1, ARHGEF16, L3MBTL3, PFKL, PPIG, STIM1, TRIM41, COPG1, PTGFRN, CYCS, HNRNPUL1, A2M, VCP, TENT4B, SCYL2, PLXDC2, IMPDH2, WDR46, SENP3, IPO8, MEPCE, APBB1, WDR36, DNAJC10, UBXN7, STT3A, EPN1, LRPPRC, KIF11, EXOC6B, ZNF800, TM9SF3, ARMC9, RANBP2, TRPC4AP, ERMP1, EPRS1, PKP2, LONP2, KDM1B, IGF2BP1, POU2F1, MCM3, DKC1, PABPC1, RELA, GANAB, SUN2, GTF3C4, JADE3, ECD, EPS15L1, UBE3A, NUMB, SWAP70, CTNNA1, ZFYVE1, HBD, CKAP2L, MCM8, ZNF629, CALR, DBN1, CENPB, SSRP1, NR3C1, RASA2, HASPIN, STAT6, RPN2, PAN3, WASF2, SP1, ZNF598, GYS1, RAD54B, AKAP17A, XPO1, NOC2L, MIER1, EEF2K, ARHGEF2, CCDC6, PSMC1, LTF, COG3, SMARCA5, POLR3E, NCKAP1, DDX46, HSPA4L, HDAC1, SCYL3, MAP3K20, RRP1B, EIF5B, GNL3, MSH2, RANBP9, COPB2, SCAMP3, DHX9, DPP3, GSN, SLC19A1, TCOF1, RFT1, CNOT4, EYA3, RTN3, RCC2, HNRNPR, PES1, ZCCHC8, FIP1L1, MASTL, UBA2, APEH, TUBGCP2, JUP, BUD13, RPL4, GPHN, ABCE1, CUL4B, LIMD1, MYH9, WDR6, DYRK1A, TTLL12, XRCC5, WDR43, RANBP10, NCBP3, FAM234A, FIRRM, NOS1AP, LRIF1, ALB, IREB2, IKBKB, CARS1, DLGAP5, RNPEP, LRRC41, FOXO3, GHITM, CHPF, TKT, RADX, CRTC1, FCHSD2, SCML2, DDX51, SDAD1, PBXIP1, MAP9, TCAF1, PAPSS1, CASC3, CAND1, PUS7, DYNC1I2, HIRIP3, SRSF11, NAT10, UBTF, NSMAF, TARS3, CIP2A, ALCAM, CPSF2, LARP4B, DTL, MECP2, WDR3, STRN3, ARID3A, MCMBP, BRSK2, VPS53, GGA1, PATJ, PUS7L, KIF2A, TXLNG, XPO7, SYNCRIP, CKB, GMPS, TGM2, PRMT5, CHM, GLDC, HAUS6, FKBP10, LRCH4, HERC5, TLE3, SERBP1, SNX2, HSPA9, LARS2, EZH2, H4C1, CAPN7, TF, BCL2L13, WDR91, ARHGEF6, CRTC2, ATRIP, NOL10, LRRC8A, HEATR3, TSR1, RAD54L, UFL1, NCAPG, CMTR1, TXLNA, RSL1D1, KDM1A, LRSAM1, YARS1, AP1G2, CACTIN, EXOC2, TXNDC16, STAT5B, SRP68, MIOS, LRRC47, DVL2, PRPF39, PPP4R3B, EXOC5, TPX2, DDX5, HPS6, DDB1
Column: jci-135-188249-s142.xlsx-1C-Unnamed_0

Genes (848): SUCLG1, UPF1, HADHB, HSPA4L, ATXN10, COPS4, DLST, XPO4, RPL23, EEF1B2, LARP1, RTCB, AHCY, SH3PXD2B, IPO5, AASS, PPP2R1A, LAMP1, IDE, ACTB, PLIN3, UBLCP1, SEC23A, TXNDC5, PKM, GLA, HK2, NUP107, EIF4G1, PRMT5, SLC25A5, DDX10, USP10, MRI1, ACO2, SNRNP200, SORD, AP2B1, CHTF18, HEXB, GDI1, RUVBL1, PDHA1, AP2A1, ISYNA1, DDX42, GAPDH, VCP, UBAP2L, PHB1, CBR1, TUFM, ZNF281, VIM, ILF2, ERO1A, LUC7L2, ANXA6, ABCE1, HDLBP, NOMO2, DDX17, CRYZ, PC, PSMD6, PDHB, WDR18, NAA25, IRS4, NOMO1, SLC25A13, HEATR6, UBA1, U2AF2, RNF40, NONO, HSPA1B, TLN1, CCT3, ALDH1B1, PSMC5, DRG1, ASNS, HSPA9, RFC4, HNRNPK, BRD2, LUC7L3, CDK11A, DPYSL2, DHX16, SRP72, MDH1, UCHL5, AKR7A2, SLC3A2, EMC2, CLTA, ANXA7, SRM, TALDO1, PPA1, FASTKD4, CAPRIN1, TIMM50, HSP90B1, EIF3F, CHD1L, NRDC, RABEP1, GOLGA2, SFXN1, PSMD3, ZC3HAV1, IGF2BP3, RTCA, ZC3H11A, RDH11, EEF1A1, TBCD, SARS1, SF3A2, NME2, SRRT, RAD23A, MSH3, AARS1, NPM1, POLR2B, CAT, PSMD7, ACTR1A, TFG, WDR3, RPS2, NACA, SLC4A1AP, HK1, HCFC1, OGA, CDH1, TUBB4B, OGFR, DDX54, SART3, FLNA, HARS1, PRDX2, PSMC4, PKP4, CEP97, COPS2, FDXR, CSE1L, LARS1, SUPT16H, CDK2, PABPC1, PCNA, HAUS6, NOP2, ZNF598, RPS3, NT5DC2, MYO1D, SFPQ, AKR1B1, PKN2, USP5, CYFIP1, LTA4H, ZFR, GTF3C2, AARS2, MTHFD1L, CNDP2, ARPC2, ANXA5, TAOK1, SMC2, EIF3I, DHX15, RPA1, FAM120B, DNM1L, ALDH2, TPM3, GLOD4, RPL17, TUBA1A, SEC61A1, MDN1, EIF3H, XPO5, GPI, PITRM1, MCM6, SCYL1, BROX, DDB1, FLNB, LUZP1, CCT2, VARS2, SYNCRIP, MAT2A, LLGL1, CLTC, YARS1, MCM3, PA2G4, MRPS27, RTF1, STIP1, HSD17B12, DLAT, KARS1, UBE3C, GDI2, EDC4, STRN, HSPA4, POLRMT, SF3B2, MSH2, SMC6, PCK2, DHX30, PICALM, NUP133, TGM3, SLC7A5, SMC4, NPEPPS, TRMT10C, STOML2, VAT1, MCM2, NSF, XRN2, PLS3, RPS6, RARS1, GALK1, TRIM21, ADD1, TOP1, HBA1, SHMT2, NDUFS2, DDX24, SEC24A, CALR, FUBP1, ALB, PYCR1, PHB2, PGAM5, CCT4, HNRNPA2B1, ALDH3A2, RACK1, MTREX, RUVBL2, LEMD3, KIF11, RPLP0, PUM2, GTF2I, STX12, MED23, DDX23, DCD, PMPCB, KIF5B, HNRNPU, TSR1, PSMD13, CTH, EIF2S1, FLG, NAA15, AHCYL1, TPP2, MAGED2, API5, ATP6V1A, CORO7, DLGAP5, PYGL, CNP, RABGAP1, RBM15, SRBD1, IGF2BP2, PRDX3, BRD3, SLK, NSUN2, WDR6, PSMA1, SAE1, CCAR1, NUDC, TKT, CANX, RBM12, INTS3, IGF2BP1, BSG, AHSA1, NSUN4, FDPS, BICD2, POF1B, PDIA3, MYBBP1A, PPP6R3, CKAP4, CCT7, ACLY, ABL2, DAXX, LDHB, RAD50, BOP1, TRIM28, LGALS7, NAT10, GOT2, GCN1, FKBP4, IARS2, RBM25, RPL6, DDX21, EPB41, PPP1R10, ECH1, THRAP3, IDH3B, EFTUD2, RBM12B, ALDH18A1, EIF3B, CAP1, EEF2, CC2D1B, NCAPD2, HERC4, PDCD6IP, STRAP, PSMD1, DDX5, DYNC1H1, FH, ADAR, KPLCE, IQGAP1, OGT, TPI1, CTNND1, MICALL1, TPM4, TCAF1, OXCT1, RANGAP1, MATR3, ANXA2, PDIA4, FSCN1, PPP3CA, DSP, AHSG, ATP5F1C, DFFA, RPL4, AMOT, ANP32B, IPO7, PYCR2, SLC25A3, DSG1, ALDH7A1, HACD3, TCERG1, ZPR1, PRKCSH, CDH2, FEN1, BCLAF1, PPP6R1, EXOC4, SHPK, SMARCA5, AHNAK, RPSA, NUP160, DPP3, TNPO1, SMARCA1, H4C1, TARS1, EXOSC10, MDH2, EEF1G, NHERF1, RPS8, RBM28, PWP2, CCT6A, HRNR, TSFM, PRPF40A, DMKN, RAD21, CC2D1A, CEBPZ, SEC24B, BUB3, GLUD1, MAP7D1, CHORDC1, LETM1, GART, RBM26, ENO1, YWHAB, ALDOA, FHOD1, GMPS, YWHAQ, TOMM70, CYB5R3, CTNNA1, EIF3A, HIP1R, ARG1, PDS5A, COPG1, ITGB1, DDX20, RAI14, MAPK1, GLRX3, EEF1D, PHF8, CAD, PUF60, CKAP5, MSN, ANKFY1, PSAT1, FARSA, ILF3, EZR, ACADM, CAND1, CPT2, ATP1A1, CBS, APEX1, TGM2, HNRNPD, DDX19B, U2AF1, RPS6KA3, NUDT5, EPRS1, EIF4A3, IDH1, RPN2, ALDH9A1, HSPA14, PPP1R12A, NUP155, MAP7, KPRP, NOP14, HSPD1, GGCT, PML, POLD1, UBA2, PAICS, HSP90AB1, LORICRIN, SND1, DDX3X, YTHDC1, HSPA8, RPS6KA1, CS, SMC5, UBE4A, CCAR2, RPS9, H1-3, CYFIP2, SLC25A24, KPNB1, UGDH, CKB, ENO3, CALU, CHERP, GANAB, IARS1, SART1, KPNA2, PNPT1, SMC1A, NCLN, RNH1, MOV10, MTA2, DCTN2, HYOU1, SF3B1, XRCC6, HTATSF1, XPO6, XRCC5, SUCLA2, TCP1, FASN, ATAD3A, LIMA1, SRPK2, HNRNPAB, U2SURP, DIS3L2, PRDX6, ETFA, PEPD, TTF2, CPSF2, HSPH1, LBR, PPAT, CHAMP1, H2BC18, RO60, PCBP2, YWHAZ, LARP4, DDX46, IDH3A, WDHD1, POLR3B, EML4, MYH9, ADSL, RPL10, ARHGEF1, BPNT1, CDC37, WASHC4, EMC1, PSMC6, XPO7, LIG3, ATP5F1A, PTBP1, ANXA4, GSDMA, PRDX1, APMAP, VDAC1, AGK, PFAS, NOLC1, RPL10A, RBM15B, ST13, PRPF6, EIF2S3, ATP5F1B, NDUFS1, UQCRC2, GSR, RPL18, PUM1, EIF3D, NCAPG2, RPL3, IMPDH2, EIF3L, COPB1, EIF3C, HSD17B4, MPST, DBN1, ATIC, HLTF, IPO4, USP7, MARS1, DLG1, G6PD, CDSN, AP1G1, GNPDA1, PRMT1, RAD23B, RNF20, PRKDC, PDIA6, HDHD5, SMG8, RBBP7, EIF4A2, CTSD, PGK1, SETD3, CAND2, FKBP5, TAOK2, GARS1, KDM1A, CLIC1, RRBP1, CCT5, STK10, VARS1, RNPEP, NAE1, CAPZB, STT3A, ACAT1, RPL11, HNRNPUL2, ERC1, H2AC25, NCAPG, SEC23IP, SMC3, PTGFRN, GEMIN4, GPRASP2, MAPK3, MYO1C, PKN1, RPL5, CTBP2, HGS, SEC31A, BZW1, OLA1, SNX9, OAT, PSMC2, ANXA11, NAPA, UBA6, ARHGEF2, SUGP2, PGP, XPO1, QARS1, CHD4, DSC1, RBM10, NDUFV1, NEK9, PABPC4, AP1B1, DNAJC7, CTBP1, PPP1R7, ENO2, TRIP13, RPN1, LDHA, PHGDH, PSMC1, USP15, DHX36, PPID, DHX9, H3-3A, PSMD14, STAG2, DDX39B, RBBP4, IMMT, RPS11, HADH, SEC24D, LAP3, SGPL1, IDH2, RPL18A, TXNRD1, SF3B3, ATP2A2, AIFM1, FLG2, NOL6, ENAH, PRPF8, MAP2K2, DCTN1, EIF3E, ESYT1, COPS3, ACTN1, ATXN2L, RFC2, TMEM43, SBSN, SDHA, IPO8, CAPN1, RPS23, POLR1B, ACAT2, PSMD12, YWHAE, CKMT1A, DDX1, RDX, MARCKS, RPS15A, P3H1, FKBP10, BLVRA, UBA52, COPA, FARSB, SEPTIN11, MYO1B, NEFM, DYNC1I2, ACTN4, ANKLE2, SGTA, AZGP1, SUPT5H, VCL, DPYSL5, PGM1, HNRNPH1, RPS14, PGM2, GOLIM4, ERLIN2, UBE2O, NUCLEOLIN, GOT1, HADHA, RPS4X, NCKAP1, PGM3, CLUH, GSS, PRPSAP2, AP1M1, ACTL6A, WDR11, NASP, RAN, CCT8, PRPS1, ANP32A, PRPF19, INTS5, HNRNPUL1, NNT, KHDRBS1, IPO11, OGDH, MAGT1, PRPS2, DNAJA1, SSB, PNP, TOMM40, DARS1, TUBB2B, TRAP1, GRHPR, MTHFD1, GPS1, DLD, ARCN1, DIS3, MYH10, RPS3A, SRP68, NCSTN, PNN, PSMD11, PARP1, HSPA5, CIZ1, USO1, LRPPRC, FTSJ3, NOM1, HDGFL2, INCENP, LONP1, TBC1D10B, SRGAP2, UTP14A, PSMD2, NAA10, DDOST, KRI1, ACTR3, HIP1, NFKB2, VDAC2, SF3A1, NUP98, SEPTIN7, IMPDH1, ABCF1, PGD, CDC5L, KHSRP, SAMM50, RCC2, CWC22, CDK1, TIPRL, COPB2, RBM27, CASP14, EXOC1, RAB3GAP1, UQCRC1, HSP90AA1, MCM4, AP3B1, DNAJC8, EIF4A1, IPO9, P4HB, NAP1L4, SEC24C, SIN3A, CUL4B, HIBCH, PTPN11, DNTTIP2, TUBB
Column: jci-135-188249-s142.xlsx-3A-Unnamed_0

Genes (16): RPS27A, LRPPRC, HCFC1, NOM1, PPP1R12A, RBM25, PSAT1, CTNND1, DDX56, GNL2, SDHA, SMC3, PLS3, L3MBTL3, OSBPL6, DDX21
Column: jci-135-188249-s142.xlsx-S17B-Unnamed_2; jci-135-188249-s142.xlsx-S17C-Unnamed_0

Paper: PMC12646662
